Gene lists read by software from the paper's tables and supplementary files (Rummagene). Names were converted to human gene symbols, whatever the organism studied; row order is not kept.

Genes (6): CASP1, GAPDH, IL1A, IL6, NLRP3, TLR4
Column: ijmsv22p3070.nxml-Table_1-Target

Paper: PMC12244086
